Paper: PMC11907086
Source: Rummagene, which extracts columns of genes from supplementary tables. Genes are given as human symbols even where the study used another organism, and not in the table's order.

Column: Table6.xlsx-FPKM-A2D2D4-Gene_symbol; Table6.xlsx-FPKM-A4D4D8-Gene_symbol
Genes (963): ABCB7, ABRACL, ABTB2, ACAA1, ACAD9, ACHE, ACKR3, ACP6, ACTL6A, ACTR10, ACTR1B, ACTR2, ACTR6, ADAD1, ADAMTS17, ADAMTS9, ADAMTSL3, ADD1, ADRB2, AFF3, AFG2A, AHSA1, AIMP2, AK6, AKIRIN2, AKR1D1, AKTIP, ALDH3A2, ALDH7A1, ALG5, ALKBH7, ALPK2, ALS2CL, AMZ1, ANAPC7, ANKLE2, ANKMY2, ANKRD23, ANXA1, ANXA2, ANXA7, AQP7, ARC, ARF4, ARHGEF10, ARID5A, ARIH2, ARL1, ARL16, ARL8B, ARMC3, ARMC8, ARPC5, ARRDC2, ARVCF, ASB1, ASB8, ASF1A, ASF1B, ASL, ASPA, ATAD1, ATF2, ATG4B, ATP1B1, ATP5MC3, ATP5MG, ATPSCKMT, ATXN10, AXIN1, AZIN2, BASP1, BBS5, BCL2L11, BCL6, BCL7C, BET1, BHLHE40, BOD1, BOLL, BOP1, BORA, BORCS5, BTF3, BTG2, BTG4, C1GALT1C1, C1QL1, CAMK1, CAMTA1, CAPZA1, CARS1, CASTOR1, CAT, CAVIN1, CBFB, CBX4, CBY1, CCDC57, CCDC59, CCDC74B, CCNB1, CCSAP, CCSER1, CCT7, CCT8L2, CD48, CDC123, CDC42EP2, CDC7, CDCA2, CDCA5, CDIN1, CDIP1, CDK17, CDK9, CDKN2B, CENPA, CENPF, CENPN, CENPP, CENPU, CENPV, CEP104, CEPT1, CERS2, CHAC1, CHAF1A, CHEK2, CHIC1, CHMP3, CHN2, CHPF, CHPT1, CHST8, CIAO2A, CISD2, CLDND1, CLK1, CLK2, CLTA, CLTCL1, CMC1, CMPK1, CMTM8, CNBP, CNEP1R1, CNIH1, CNKSR3, CNOT11, CNOT2, CNPY3, COG6, COMMD5, COPRS, COPS3, COQ5, COQ6, CORO1C, COXFA4, CPNE2, CRACDL, CRELD2, CRLS1, CRYBG2, CSK, CSNK2B, CSRNP1, CSRP2, CSTF2, CTHRC1, CTNNB1, CTNNBL1, CTSB, CXXC5, CYSTM1, DAZAP2, DAZL, DBR1, DBT, DCAF13, DCAF4, DCHS2, DCLRE1A, DCTN5, DCXR, DDX1, DDX51, DEAF1, DEPDC7, DIMT1, DLAT, DLD, DLL4, DMRT2, DNAH9, DNAI7, DNAJB4, DNAJC30, DNAJC5B, DND1, DONSON, DPH7, DPP10, DPP6, DPY30, DR1, DSCC1, DUSP14, DUSP19, DYM, DYNC2LI1, DYNLT1, EAF2, EDARADD, EFCAB7, EFNB2, EHD4, EIF1AD, EIF2AK1, EIF2S3, EIF3F, EIF3G, EIF3L, EIF4E, EIF4G2, ELAVL2, ELAVL3, ELK3, ELOC, ENC1, ENDOG, ENY2, EPB41L5, EPHB1, EPOP, ERBB4, ERCC8, ERGIC1, ETFA, ETS2, EXD3, EXOC2, EXOSC6, EXOSC7, F2, FADD, FAM110A, FAM151B, FAM199X, FAM20C, FAM221A, FAM222A, FAM241B, FAM89B, FANCF, FANCL, FARSB, FASTKD1, FASTKD4, FBRSL1, FBXL4, FBXL5, FBXL6, FBXO28, FBXO3, FBXO43, FBXO45, FEZ1, FGF19, FGFR2, FIG4, FKBP1A, FKBP7, FLNA, FMNL1, FPGT, FSCN1, FUNDC1, FXYD3, FZD10, FZD4, FZD7, GABARAPL2, GABBR1, GADD45B, GAR1, GAREM1, GART, GAS2L1, GFI1, GFPT1, GFPT2, GLCE, GLO1, GMFB, GNB1L, GNB2, GNPNAT1, GOLT1B, GPAT3, GPR22, GRB10, GRIK2, GRPEL1, GSR, GTF2A1L, GTF2A2, GTF2E2, GTF2F1, GTF3C3, GUCY1A1, HAUS4, HAX1, HBEGF, HBS1L, HDAC7, HECTD2, HEG1, HELT, HERC2, HERC5, HERPUD2, HES4, HES6, HIBADH, HLCS, HMGN2, HMGN3, HNRNPA3, HNRNPH2, HORMAD2, HPRT1, HRH3, HS6ST1, HSD17B6, HYPK, IAH1, ICA1, ID1, IER2, IER3IP1, IFFO2, IFIT5, IFRD2, IFT46, IFT52, IFT57, IGFBP2, IGFBP7, IL13RA2, IMMP1L, IMP3, IMPA2, ING1, INKA1, INPP5K, INTS10, INTS14, INVS, IRF6, IRX2, ISM1, ISOC1, ITGA4, ITGB1, ITPA, ITPKA, ITSN1, KATNA1, KCNA2, KCNC3, KCNIP4, KCNJ13, KCNK5, KCTD8, KDELR2, KDM5B, KHNYN, KIAA0232, KIAA1614, KIAA2013, KIRREL1, KLF13, KLHDC2, KLHL21, KLHL25, KLHL7, KPNA7, KRABD3, L3HYPDH, LAMA5, LCAT, LDHB, LDLRAD4, LENG1, LENG8, LENG9, LEO1, LFNG, LHX8, LIAS, LIMD1, LIN37, LMBR1, LRIG1, LRP11, LRPAP1, LRRC42, LRRC47, LSM3, LSM7, LSM8, LURAP1L, LY6E, LYAR, LYRM7, MAD1L1, MAEL, MAF1, MAFB, MAFK, MALSU1, MAMSTR, MAP2K1, MAP2K3, MAPK7, MAPK8, MAPRE1, MARCHF11, MARCHF3, MARCHF5, MBD4, MCPH1, ME3, MEAF6, MED17, MED20, MED21, MED7, MEI1, MEMO1, MESD, MEST, MET, METAP2, METRNL, METTL25, METTL3, METTL9, MEX3B, MFF, MFN1, MGAT2, MGST3, MICU2, MIDN, MIIP, MILR1, MIPEP, MND1, MOB2, MOB4, MON1A, MORC1, MORF4L1, MORF4L2, MORN2, MPP2, MPZ, MRAS, MRPL11, MRPL16, MRPL18, MRPL27, MRPL54, MRPS10, MRPS14, MRPS2, MRTO4, MSH2, MTA3, MTCH2, MTERF3, MTMR6, MTX2, MVK, MXD4, NAE1, NARF, NBAS, NBDY, NCAPG2, NCDN, NCK1, NDFIP2, NDRG2, NDUFA6, NECAP1, NECTIN1, NECTIN2, NEFM, NEIL1, NEIL3, NET1, NFATC2IP, NFU1, NGDN, NGLY1, NKD1, NKX3-1, NLRC4, NMB, NME7, NOC4L, NOP14, NOSIP, NPC1L1, NPHS2, NPM3, NPPC, NPR3, NPRL2, NPTX1, NPTX2, NR2C1, NRBP2, NSL1, NT5C2, NTAQ1, NTRK3, NUAK2, NUBPL, NUDC, NUDT16, NUDT21, NUDT3, NUF2, NUFIP1, NUP35, NUP54, NUP93, NUTF2, NXT1, OCIAD2, OGFOD1, OLIG2, ORC5, ORMDL1, OSBPL9, OSGIN1, OSMR, OSTC, PABIR1, PACC1, PAFAH1B2, PAFAH2, PAIP1, PARL, PARP2, PARP4, PAX9, PBK, PCBP1, PCCB, PCDH15, PCDH19, PCDH8, PCNA, PCNT, PDCD11, PDE12, PDE6A, PDGFA, PELI1, PEX16, PEX3, PFDN2, PFDN4, PFDN5, PFKFB1, PGP, PHAX, PHF21B, PHLDA3, PHYHIPL, PI4KB, PIGG, PIGL, PIGU, PIK3AP1, PIK3R6, PIP5K1A, PITHD1, PKD1, PKHD1, PLCXD2, PLEKHA6, PLEKHJ1, PLEKHO2, PLS1, PM20D2, PMM1, PMPCB, PNPT1, POFUT2, POFUT3, POLB, POLE2, POLR2H, POLR2J, PPHLN1, PPIH, PPM1A, PPP1CB, PPP1R14A, PPP1R14B, PPP1R15A, PPP2CA, PPP2R1A, PPP2R3C, PPP3CB, PPP5C, PPP6C, PPWD1, PRDX2, PREX1, PRIM2, PRMT1, PRMT5, PRPF18, PRPF6, PSMA1, PSMA2, PSMA5, PSMB1, PSMB3, PSMB5, PSMB6, PSMD3, PSMD4, PSMD5, PSMD6, PSMG1, PTH1R, PTP4A1, PTPRM, PTS, PTTG1, PWP2, QPCT, QPCTL, RAB11A, RAB11FIP3, RAB18, RAB1A, RAB21, RAB22A, RAB27A, RAB28, RAB43, RABGGTB, RABL3, RAC3, RAD1, RAE1, RAP1A, RAP1B, RARS2, RASD1, RASL11B, RASSF1, RBBP4, RBBP7, RBM4, RBMS3, RCHY1, RECQL4, REEP6, REPS1, RERG, RESF1, RFC4, RFESD, RFTN2, RGMB, RHEB, RIC8A, RINT1, RIOK2, RIPK1, RIPPLY2, RMC1, RMND5A, RNF113A, RNF114, RNF126, RNF146, RNF2, RNF34, RNF4, RNF7, RNFT1, ROR2, RPA2, RPAP3, RPL35A, RPS23, RRAGA, RRBP1, RRP9, RSPRY1, RTCA, RTN4R, RTN4RL2, RTRAF, SAC3D1, SACK1B, SAP30, SAP30L, SAV1, SCAMP2, SCARA5, SCCPDH, SDF4, SDHC, SEC13, SEC22B, SEC23A, SEC61B, SEH1L, SEMA4C, SEPTIN8, SERINC5, SERPINI1, SFMBT2, SGK3, SH3BGR, SH3BGRL, SH3TC1, SHARPIN, SHB, SHMT2, SIAH1, SIK1, SIRAL2, SIX5, SLC12A2, SLC17A2, SLC17A5, SLC19A1, SLC20A2, SLC25A31, SLC25A38, SLC25A5, SLC35A1, SLC35A5, SLC39A8, SLC3A2, SLC4A10, SLC6A15, SLC71A1, SLC75A1, SLC7A5, SLC7A8, SMAD2, SMAD7, SMAD9, SMAGP, SMIM14, SMPD1, SMPD3, SMS, SMU1, SNAP23, SNAPC2, SNRNP25, SNRNP40, SNRPA1, SNRPC, SNRPD1, SNRPE, SNRPG, SNRPN, SNX24, SNX30, SNX7, SOCS3, SOWAHC, SOX8, SPAG7, SPMIP7, SPRY1, SPTLC1, SRD5A2, SRGAP2, SRI, SRM, SRPX, SRRT, SRSF9, SS18, SSBP2, ST13, ST6GAL2, STARD3NL, STARD4, STAT4, STEEP1, STOML2, STRADA, STRADB, STRAP, STX12, STX3, STX7, STXBP6, STYX, SUCLA2, SUMO1, SUN1, SYNM, TACC3, TADA2B, TAF12, TAF1D, TAF9B, TAFA4, TAMALIN, TAPBP, TBCA, TBCD, TBPL1, TC2N, TDP2, TDRD12, TECPR2, TENT5C, TEPSIN, TERB1, TEX10, TEX12, TEX261, TEX30, TFB2M, TGDS, TGM6, THAP11, THBD, THOC1, THOC7, THRB, TIAL1, TIMMDC1, TIMP2, TJP3, TM2D1, TMA16, TMCC1, TMEFF1, TMEFF2, TMEM135, TMEM183A, TMEM187, TMEM191C, TMEM216, TMEM229B, TMEM230, TMEM232, TMEM237, TMEM243, TMEM255B, TMEM267, TMEM39A, TMEM51, TMEM60, TMEM61, TMSB4X, TNFRSF11A, TNFSF10, TNRC18, TOM1L2, TOMM7, TP53BP1, TP53I11, TPPP, TRAF4, TRAPPC3, TRIAP1, TRIM28, TRIM50, TRIP13, TRMT61A, TSEN15, TSG101, TSPO, TSPYL5, TSR3, TTC22, TTC28, TTC38, TTC5, TTC9, TTLL7, TTLL8, TUBE1, TUG1, TWF1, TYMS, UAP1L1, UBB, UBE2D3, UBE2E1, UBE2N, UBE2V2, UBE2W, UGDH, UGP2, USP20, USP36, UTP11, UTP25, VAMP7, VGF, VMA22, VPS29, WDR26, WDR5, WDR64, WDR77, XIAP, XPOT, XTBD1, YIPF5, YPEL3, YPEL5, YRDC, ZBTB21, ZBTB35, ZC3H18, ZCCHC24, ZFP90, ZGPAT, ZKSCAN7, ZMAT4, ZNF207, ZNF236, ZNF276, ZNF304, ZNF333, ZNF407, ZNF438, ZNF524, ZNF558, ZNF622, ZNF668, ZNF70, ZNF706, ZNF707, ZNF8, ZNRD2, ZSCAN26, ZSWIM3

Column: Table7.xlsx-ppi-D2A2-up-mcc-Unnamed_1
Genes (20): CCNE1, CCNE2, CFLAR, CYLD, FGF19, FGFR2, FGFR3, FLT1, FOXO3, HGF, IKBKG, MET, PIK3AP1, PIK3CB, PTK2, RBL1, RIPK1, TNFRSF1A, TNFSF10, VEGFA

Column: Table7.xlsx-ppi-D2A2-up-degree-Unnamed_1
Genes (20): AXIN1, CCND2, CCNE1, CCNE2, EPHA4, FGF19, FGFR2, FGFR3, FLT1, FOXO3, GRB2, HGF, IKBKG, MET, PIK3CB, PTK2, RBL1, RIPK1, TP53, VEGFA

Column: Table7.xlsx-ppi-D2A2-down-mcc-Unnamed_1
Genes (18): ATP5MC1, ATP5MG, CCNB1, CDK1, NDC1, NDUFA13, NDUFAB1, NDUFB8, NDUFC2, NDUFS3, NDUFS5, NUP37, NUP43, NUP54, SDHB, SDHC, SDHD, SEH1L

Column: Table7.xlsx-ppi-D2A2-down-degree-Unnamed_1
Genes (18): CCNB1, CCND1, CDC45, CDK1, CDKN1A, KRAS, MCM5, NDC1, NDUFAB1, NDUFC2, NDUFS3, NUP37, NUP43, NUP54, PCNA, PSMB3, SDHC, SEC13

Column: Table8.xlsx-ppi-D4A4-up-mcc-Unnamed_1
Genes (19): ATF4, CASP2, CCND2, CCNE2, CDKN1A, CDKN2B, CYLD, DDIT3, FOSL1, FOSL2, IKBKB, IKBKG, JUN, KDR, MDM2, RBL2, RIPK1, SQSTM1, VEGFA

Column: Table8.xlsx-ppi-D4A4-up-degree-Unnamed_1
Genes (20): CASP2, CCND2, CCNE2, CDKN1A, CDKN2B, CYLD, DDIT3, FOSL2, GADD45G, IKBKB, IKBKG, JAK2, JUN, KDR, MDM2, RBL2, RIPK1, SPHK1, SQSTM1, VEGFA

Column: Table8.xlsx-ppi-D4A4-down-mcc-Unnamed_1
Genes (18): ATP5MC1, ATP5MG, CCNB1, CDK1, DLAT, DLST, KPNA2, KPNA7, MCM5, MCM7, ME2, NDUFB8, NDUFS3, PCNA, SDHB, SDHC, SUCLG1, SUCLG2

Column: Table8.xlsx-ppi-D4A4-down-degree-Unnamed_1
Genes (19): CAT, CCNB1, CDK1, DLAT, EFTUD2, MCM5, MCM7, ME2, NDC1, NEDD4L, ORC3, PCNA, RAE1, RNPS1, SDHB, SDHC, SEC13, SUCLG1, XIAP
